Paper: PMC4982134
Source: Rummagene, which extracts columns of genes from supplementary tables. Genes are given as human symbols even where the study used another organism, and not in the table's order.

Column: 12864_2016_2938_MOESM2_ESM.xlsx-1N_vs_1P_sig-hum_ID
Genes (218): CSRNP1 FOS RXRG PF4V1 COL11A2 SLC25A25 LGI1 DNER BANP SLC2A3 GLB1L2 ATF3 ZNF699 PARP3 GSTM2 ADAMTS4 TIPARP GAL COQ10B GATA2 MAFA CHAC1 FAM229B MYH7B EPHA2 RPL17-C18orf32 HPDL COX7B BST2 ASIP LPL MAST4 CRABP2 SIK2 KLF10 DUSP5 HLA-DQB1 CACNG7 ANGPT2 CXCL2 HLA-DQA2 TNIK KRT80 NR4A3 PTGDR GPRC5A GCNT1 KYNU TEK ETV5 NAP1L3 RAB17 CGN ZBTB40 PDK4 SHROOM3 PTGS2 CCNL1 TPX2 GXYLT2 DUSP10 BTG2 DUSP1 CXCR4 ZNF75D HSPA6 CDH1 SDC3 ANXA9 AMOTL2 STEAP4 FOSB VWF ABLIM1 CCL8 MYH6 GBP7 ACOT7 FRMD4B RGS2 CXCL10 PCDHB4 CCN1 GPA33 LRRC66 AKR1C1 PIM1 CSF3 POGLUT1 CASQ2 SQLE SNAI1 SOCS3 SMPDL3A SMAD7 SPP1 RGS1 FOXO6 PIM3 ZC3H12A CCDC136 GPR171 ZSCAN20 FNDC8 DLK1 EGR1 ARRDC4 PTGER4 SLC5A6 JUNB FOSL2 ETS2 LDLR KBTBD8 ADAM9 FLVCR2 POLR1H PI3 CHN1 SERPINE1 GSTA5 EDA2R VASN PER1 DLL4 PLK3 DDX5 TAMALIN RCAN1 RSPO3 CSDC2 GASK1B FAM184A RPS23 IQCN RNF122 SGK1 DSG4 ANG H1-2 FEM1C B3GALT2 BTNL9 ART5 NR4A2 ULBP3 PEX12 CAPS2 ID2 MYL10 CLDN5 PERP CYP4F22 SYT7 ENOSF1 ATP1A1 CHRNE EPCAM UCHL1 SULT1C4 TLE4 FCN2 PIK3IP1 CIART ZFP36 ACHE IL6 IYD FADS3 DYNLT5 MAD2L1 SRSF5 ECHDC2 IFI27 PTPRR APOLD1 FABP4 SOCS2 FAAP100 PVALB IL36A ACTC1 NMUR1 PTX3 C1QTNF6 GGACT CCDC138 ZFAND2A PLAUR NHSL1 IFRD1 MNT MLLT11 BANK1 CCL2 GTF2A1L SPOCK1 CCDC112 GADD45B SOX17 HLA-DQB2 COX7C HES1 NR1D1 SLC20A1 RND1 ZIC1 RUNX1 TSLIG3C ALB RNASE1 NR4A1 MYH13 ZNF385B RTN4R GARNL3 CPXM1 GSTM3

Column: 12864_2016_2938_MOESM2_ESM.xlsx-1N_vs_1P_sig-gene_name
Genes (211): MLLT11 GLB1L2 PTGER4 CAPS2 CCDC112 ADAMTS4 FEM1C VWF FRMD4B ZIC1 TIPARP LDLR IFRD1 AMOTL2 GSTM2 CSDC2 IYD ECHDC2 SGK1 FAAP100 HPDL RUNX1 COQ10B C2CD4A ENOSF1 STEAP4 TNIK SLC5A6 SMPDL3A KBTBD8 TAMALIN LPL FOXO6 SNAI1 H1-2 CLDN5 ARRDC4 ABLIM1 SOX17 ZFP36 MYL10 EPHA2 ANGPT2 ALB PDK4 MYH7 CCDC136 PER1 CPXM1 SMAD7 IGLL1 GCNT1 PERP KRT80 NHSL1 B3GALT2 SPP1 KLF10 PTX3 MYH7B SLC20A1 CSF3 PEX12 PIK3IP1 PTPRR IFI27 C1QTNF6 RGS1 GXYLT2 RTN4R BANP CHRNE GPA33 PF4 FOSB VASN DNER COX7B SLC2A3 CCDC138 SPOCK1 OOSP1 CSRNP1 DDX5 GATA2 DUSP1 FABP4 EGR1 RAB17 SQLE ABCC5 RPS23 ANXA8 KYNU NR4A2 GARNL3 PTGDR DUSP10 ZSCAN20 POGLUT1 CYP4F22 SDC3 PIM1 PCDHB4 BTNL9 SERPINE1 LRRC66 CGN PTGS2 GAL ETV5 ATF3 GGACT GASK1B CACNG7 CRABP2 LGI1 RND1 SHROOM3 APOLD1 ID2 COX7C SOCS2 RCAN1 TPX2 COL11A2 FNDC8 GSTA1 ACTA2 GPRC5A RNASE1 RAET1G EPCAM SYT7 HSPA6 BANK1 AQP1 CCL8 IQCN FOSL2 MYH13 SOCS3 ASIP GPR171 FADS3 DSG4 SLC25A25 FLVCR2 CXCL10 ETS2 DYNLT5 RSPO3 EDA2R SRSF5 TSLIG3C RNF122 ACTC1 NMUR1 ANXA9 NAP1L3 ACHE IL6 GSTM3 PARP3 RGS2 UCHL1 CHAC1 NR4A1 PLAUR MNT GSTT1 ATP1A1 PI3 RAB7B ACOT7 CIART POLR1H PLK3 CHN1 GADD45B FOS FAM229B SIK2 ZNF699 FAM184A TEK TLE4 ZC3H12A CCL2 CXCL3 GTF2A1L ZFAND2A CCNL1 DLL4 CXCR4 BTG2 MAFA MAST4 HLA-DQB2 CCN1 PVALB RXRG HES1 DUSP5 ZBTB40 NR4A3 NR1D1 CASQ2 IL36A PIM3 JUNB

Column: 12864_2016_2938_MOESM2_ESM.xlsx-2N_vs_2P_sig-hum_ID
Genes (415): ACSL4 NR4A1 ZNF75D MT3 FOS DDAH1 COX7B MYBPC1 PVALB DESI1 MYC DNAJB5 RPL17 SLC16A6 SULT1C4 MOG ULBP3 HCN1 STRIP2 ART1 CPN2 RAB8B ABCC4 CCDC88C MYH2 PGAM2 TNFRSF6B BTG2 ATP6V0A1 SAA1 CHRND CCN1 ETV4 LOXL4 DHDH CKS2 RPL23A SLC35E4 KERA KLHL34 TPM2 UCHL1 SPOCK2 DYNLT5 RENBP KLHL6 GAL RNF212B ORM2 RPS6KA1 NAP1L3 CAPS2 TUBG2 NMNAT2 LRG1 HPCAL4 CILK1 TXNDC17 COLQ CD80 MT1H CDH22 RGMA FGA CXCL9 PIGU PER1 ATF3 PTPRR ZNF474 USP2 PKDCC GARNL3 C11orf52 RIMKLB DND1 IMPA2 SHISA3 PTPN4 CASQ1 ARSG GHRH PPARGC1A HES1 RRAGA RAB30 HAGHL AMBP CMSS1 ERBB4 LGI2 SIRPA TMC7 TENT5B VNN2 HRH2 TUBB DNER VWA2 CCL17 TMSB15A OXT MYH4 MT1X STK10 ARID5A TMEM60 SPOCK1 TCP11 MT2A TPST1 HCRTR1 CCDC69 IGDCC4 ARID5B GADD45B IRF2BPL PI3 SNAI3 GSTM3 MUSK KCNG2 HLA-DQA2 CSRP3 SLC7A10 SLC2A1 PTPRF ACTG2 JCHAIN TPM1 ZSWIM4 MT1HL1 RHBG PLN IRAG1 IGFN1 BCL3 FABP1 EFNA4 SBK2 SLC2A4 PLP1 MYH10 ABRA NEURL1 EID1 RRAD TIPARP GPD1 KCNC1 SLC4A4 RET DLL4 SIX2 TUBB3 RASSF8 ENO3 LDLR SLC30A3 RHOU RPL9 PLCE1 RNASE1 TMEM86A ADAMTSL4 C2orf80 TNFRSF21 IFNLR1 GC CDC42EP2 EEIG1 MAK HBB DYNLRB2 LDB3 PCBP1 PMP2 AMIGO2 LCN1 CISH HPX FHOD1 MYH1 GALNT17 TRIM31 MYLK3 CRISPLD2 ADAMTS9 ARRDC3 MYLK4 RNASE13 PLAU ZNF703 KLK10 ZNF385C ASIP LMCD1 FERRY3 PDE4B GNB3 PON1 NECTIN2 RTN4RL1 EPB41L5 ALB RGS16 MYL11 MYOM2 ROS1 RPL15 ZBED6 SMAD7 MSTN PLEKHH3 MICU3 NARF PITX3 KMT2A ASPA FGFR4 IGFBP1 AGT ZC3H12A CRYL1 KRT19 TNFRSF11B THOP1 RAPGEF2 MYL3 MYL1 MYO1F HLA-DQB2 PGP NKD2 MYBPH GPA33 SULF1 RNASEL NCAM1 GSTM2 FZD9 TAF7L FLVCR2 MYF6 CTSK PRKAG3 ARL5C APOA2 PDP2 PDLIM3 CPNE2 SLC7A2 GBP7 VTN MID1IP1 CDH1 GLB1 HIGD1A FAIM2 SORT1 CRABP2 ACTA1 VSIG8 OR51E1 KCTD15 RND2 RNF144B GADL1 TNNT3 SLC22A3 ATP1A1 CST6 SERPINA3 S100A9 NCAPG NPR3 CCDC136 C2CD3 DLK1 PKM TOB2 MN1 CIB2 GTF2A1L IYD REEP5 PAMR1 GXYLT2 GPNMB CDH26 C4orf54 SLC25A25 TMT1B RPL27A PRRT3 CYP4F11 ANKRD2 BIN1 SDS XIRP1 TENT5C SHROOM3 EDA2R OTUD1 TPT1 APOD ABTB3 NUDT4 TUBA1C MPZ CALM3 ADAMTS4 IRAK2 ART5 ENTREP1 ECHDC2 LSMEM2 SPP1 NR4A3 ASF1B COPS2 AASS KYAT1 ESRRG TMT1A MAFF RPL21 FAM222A ZNF281 ADH1C LMOD1 MTMR7 SCN3B ELAPOR2 AK1 ZFP57 ZFP36 PHF24 ACHE PDLIM7 C4A SLCO4A1 ATP1A4 RASD1 TNFRSF12A MYBPC2 IRF5 TNNI2 RILPL1 RCAN1 MYOG RGS3 CYP4F2 POLH FGG TTC12 VSIG4 EPM2A MPPED2 SHISA5 GAS2 TFRC ZNF750 RPL10 PCYOX1L FLRT2 SLC20A2 THNSL2 LDHA TTF2 KLF6 CHRNE CRIM1 FAH PCDHB4 TUBB2A TUBA1A KRT80 CYP1A2 PIK3R1 SLC16A9 CGREF1 PTX3 CACNG1 DCLK3 PNCK DDX5 SOCS3 MACROD1 HS3ST1 ADAMTS12 EEF1A1 DUT VCAN SERPINA1 KLHL15 MAOA S100A8 FNIP2 OR51D1 MLC1 TUBAL3 EMP2 PER2 SERPINE1 MYOM1 SGK1 HARS1 YIPF7 FHL3 PNMT LUM H2AC6 TRARG1 KRT8

Column: 12864_2016_2938_MOESM2_ESM.xlsx-2N_vs_2P_sig-gene_name
Genes (392): NKD2 TNFRSF11B SLC25A25 TNFRSF12A CFB ZC3H12A SIRPA MT1E MICU3 TPST1 LOXL4 RASD1 IYD MYH2 COPS2 MYOM1 ANKRD2 XIRP1 SNAI3 ACSL4 GALNT17 SLC22A3 CPN2 MYL1 HES1 HARS1 GSTM2 ETV4 ZBED6 ZFP57 FAH SLC20A2 LMCD1 GNB3 KCNC1 PVALB SLC30A3 RHBG FGFR4 MYF6 HLA-DQB2 PDP2 CGREF1 MYO1F GADL1 VWA2 KRT19 EPB41L5 FLVCR2 CRIM1 IRF5 LGI2 IGDCC4 RAB30 HRH2 GARNL3 RGS16 MN1 KLF6 IRAK2 PLAU TCP11 ARRDC3 ZNF703 ADAMTS12 CHRND SOCS3 ABRA PIK3R1 DYNLL1 THNSL2 DLL4 ENTREP1 MYLK3 TNNT3 RILPL1 SLC16A6 MT1A PRKAG3 GAL AMBP RAPGEF2 COX7B TRIM31 IFNLR1 RPL21 IMPA2 CKS2 ASIP CIB2 LDB3 PCDHB4 RNF212B RGMA TENT5B AK1 ESRRG STRIP2 ARHGAP23 GPNMB AASS RTN4RL1 S100A8 ACTB ARID5A MACROD1 POLH SPP1 TTC12 H2AC20 SORT1 LUM PKM ASF1B MSTN CDH26 ACHE OR51E1 ZNF750 BCL3 ALB TUBB3 GC DCLK3 SLC16A9 SLC35E4 ANXA8 MAOA LMOD1 BIN1 MYBPC2 COLQ PDLIM3 PLEKHH3 PNMT PIGU TMEM86A RPL10 FGA TIPARP LCN1 MUSK MAK MYLK4 KCTD15 PTPRF MYOM2 S100A9 MYL3 RNF144B RPL39 FABP1 DESI1 RPL17 MYBPC1 DHDH TMC7 DYNLRB2 PER1 KLHL34 AGT KMT2A TRARG1 CACNG1 RND2 RNASE1 C11orf52 ECHDC2 SLC25A51 KCNG2 SMAD7 MYOG RHOU RPL15 TNNI2 FOS NCAM1 GADD45B ATP6V0A1 VSIG8 SLC7A10 GPD1 NARF ELAPOR2 SHISA3 EEIG1 RNASEL FAM222A PON1 MLC1 ZSWIM4 CASQ1 ARSG PKDCC ROS1 TOB2 ADAMTSL4 EPM2A NPR3 RPS6KA1 PLP1 TNFRSF21 EEF1A1 CDH22 TTF2 RGS3 ABTB3 GSTT1 OTUD1 TPM1 BTG2 SHROOM3 JCHAIN ART1 CCDC136 DNAJB5 VCAN PTX3 PGAM2 PLN CISH KRT80 OXT KLK10 NMNAT2 TAF7L MTMR7 OR51D1 SLC4A4 NECTIN2 CCDC88C CHRNE MYH10 PLCE1 TUBA1A AMIGO2 PPARGC1A ATP1A1 HAGHL NAP1L3 ATP1A4 CRISPLD2 GXYLT2 MYL11 TMT1A HS3ST1 TXNDC17 KRT8 PTPRR RNASE13 MYH4 H2AC6 VNN2 CRYL1 EDA2R FLRT2 SDS RET EFNA4 TFRC RIMKLB ENO3 RPL23A TUBB2B PTPN4 SERPINE1 SGK1 SHISA5 CTSK CDC42EP2 FAIM2 FNIP2 PDE4B MPZ PDLIM7 DND1 GAS2 ATP5MK GLB1 MID1IP1 SBK2 MYC ZFP36 ATF3 RRAD STK10 SULF1 KERA RAET1G CD80 IGFBP1 VSIG4 SLC2A1 ZNF385C SCN3B DUT NR4A3 TMEM60 CCL17 C2CD3 SPOCK1 HPX NUDT4 ZNF474 FHL3 CAPS2 UCHL1 KYAT1 APOA2 ARL5C ADAMTS9 LRG1 RENBP PMP2 PI3 CCN1 LSMEM2 MPPED2 HCRTR1 LDHA CPNE2 KIZ TENT5C MYBPH CYP4F2 IRAG1 SIX2 ARID5B PAMR1 DDAH1 ASPA ANTXRL IRF2BPL GHRH NEURL1 GPA33 CYP1A2 MAFF CSRP3 MOG DNER NR4A1 CXCL9 IGFN1 GTF2A1L FZD9 HBB CMSS1 PNCK CRABP2 FGG APOD CCDC69 SLC7A2 MYH1 THOP1 MT3 LDLR CST6 ACTA1 ZNF281 KLHL6 ADAMTS4 PRRT3 PGP SLCO4A1 TUBB SERPINA1 KLHL15 HPCAL4 HCN1 GSTM3 PCYOX1L FHOD1 YIPF7 RAB8B IGLL1 TPM2 TMT1B SPOCK2 TUBG2 CILK1 USP2 DYNLT5 EMP2 REEP5 RCAN1 VTN DDX5 PITX3 TNFRSF6B SLC2A4

Column: 12864_2016_2938_MOESM2_ESM.xlsx-3N_vs_3P_sig-hum_ID
Genes (176): GSTA5 FAM184A GLUL PVALB LPCAT2 DKK2 ARL11 CES1 S100A8 PTPRR LGALS7 CARNS1 MPZ EDN1 ULBP3 VWF SHROOM3 CYP1A2 BTG1 FABP4 ALPL CPXM1 HSPA6 SHROOM2 MYBPH AHDC1 ARRDC2 CIDEC LGI1 KRT75 ACOT7 RPS23 SOCS2 WDR72 TPX2 ABCG4 KRT17 SLC43A2 ART5 NRIP1 CYP4F22 SERPINC1 COL8A1 SAA2 ABHD18 PFKFB3 ECHDC2 LRRN3 GPA33 MAMSTR GALNT15 FGG CAPS2 ITIH1 KRT4 ZNF474 FBP1 CST6 HIF3A SNED1 TPPP2 ORM2 IGFBP2 PCDHB4 RGS2 TMEM51 ARMC12 CHN1 FOXO1 ITIH4 FIBIN CPNE2 ESM1 OSBP2 PERP MYADM LTF CFI TFRC LGALS7B GSTM3 GALNT17 GSTM2 COL11A2 AKR1C1 DPYS ABCC4 RPL12 GATM DGAT2 MYH6 MLLT11 GLRX VTN SPP1 APOH PLEKHH3 FLVCR2 FGB DNER TYRP1 SLC7A8 SLC27A6 KCTD15 ADIPOQ WBP1L KCNE5 CGN GFPT2 CCL24 IFI27 PHGDH ATP1A4 GC CISH RSPO3 CXCL14 IDO1 HPX FGA HSD17B6 ADAMTS8 TF TMEM240 ATF3 RWDD2A CACNG7 BHMT LBP ACKR4 MRTFA PLG CCDC136 NPNT CRHR1 SERPINA3 GTF2A1L CYP4F11 CHRNE MSTN SPOCK2 NAP1L3 SCD5 IGFBP1 ASIP PI16 GADD45B SFRP4 HPR COX7C ZNF75D ASCC1 AKAP19 UCHL1 CHP2 CD8B SIK1 APOA5 XDH PI3 GREB1 RNASE1 HLA-DQA2 DRP2 HMOX1 KDM8 C9 EPM2A MT1H RNASE13 GBP7 MMP15 PARM1 OAS1 HLA-DQB2 ACKR1

Column: 12864_2016_2938_MOESM2_ESM.xlsx-3N_vs_3P_sig-gene_name
Genes (165): PI16 CYP4F22 HMOX1 CCDC136 HSPA6 CGN ALPL SLC7A8 TPPP2 SOCS2 CHRNE LTF RPL12 KRT4 GSTA1 PLG SPP1 SLC27A6 VWF WDR72 AHDC1 SCD5 HPX TMEM51 CHP2 HLA-DQB2 RAET1G GREB1 KDM8 NAMPT DNER PLEKHH3 FGA RNASE13 MSTN TPX2 APOH ADAMTS8 EPM2A RNASE1 C9 RWDD2A CXCL14 GC BTG1 ASIP CFB OSBP2 RGS2 GALNT15 ATP1A4 CISH PARM1 KRT75 PVALB LGI1 GLRX WBP1L CYP1A2 MYH7 SIK1 IGFBP1 PHGDH GALNT17 GSTT1 CYP4F2 IFI27 LRRN3 SPOCK2 MMP15 RPS23 ACKR1 IGFBP2 ARMC12 MLLT11 CST6 FGB CAPS2 FIBIN FBP1 SERPINC1 PERP CIDEC XDH APOA5 LBP ARL11 KCTD15 ACOT7 VTN ZNF474 ECHDC2 HP PTPRR CRHR1 DGAT2 CYP2C19 CCL24 CFI GPA33 CPXM1 FGG SNED1 ARRDC2 OOSP1 COL8A1 GADD45B PI3 MRTFA GSTM3 CARNS1 EDN1 ATP5MK MYBPH CHN1 MPZ ITIH1 NRIP1 BHMT DRP2 HSD17B6 CD8B UCHL1 CACNG7 ABCG4 PFKFB3 ASCC1 TFRC ITIH4 GLUL ATF3 KRT17 MT1E NPNT NAP1L3 MAMSTR HIF3A FABP4 TF S100A8 CPNE2 ADIPOQ GATM SFRP4 FOXO1 GSTM2 PCDHB4 GFPT2 SAA1 ESM1 KCNE5 LPCAT2 GTF2A1L DKK2 TYRP1 DPYS COX7C FLVCR2 CES1 RSPO3 SLC43A2 COL11A2 FAM184A IDO1 SHROOM3

Column: 12864_2016_2938_MOESM2_ESM.xlsx-in_all_TP-hum_ID
Genes (27): ULBP3 ATF3 NAP1L3 GBP7 SPP1 SHROOM3 PTPRR UCHL1 PCDHB4 HLA-DQA2 GSTM3 FLVCR2 RNASE1 CCDC136 ASIP GSTM2 HLA-DQB2 PI3 ART5 CHRNE GADD45B GPA33 PVALB CAPS2 GTF2A1L ECHDC2 DNER

Column: 12864_2016_2938_MOESM2_ESM.xlsx-in_all_TP-gene_name
Genes (25): GTF2A1L SHROOM3 GSTM2 PI3 NAP1L3 PCDHB4 CAPS2 GSTM3 RAET1G DNER HLA-DQB2 CCDC136 RNASE1 CHRNE FLVCR2 PVALB PTPRR SPP1 GPA33 ATF3 ASIP GSTT1 ECHDC2 UCHL1 GADD45B

Column: 12864_2016_2938_MOESM1_ESM.xlsx-1N_vs_1P_sig-hum_ID
Genes (277): PRR11 RPL21 INMT BUB1B CYB5R2 SOCS2 DOP1B TMEM60 CHI3L2 OAS1 HBA1 ESCO2 AKAP19 HJURP RRM2 LARP6 CDCA3 IL1B PDZK1IP1 KIF2C SLC45A3 ACTG2 SLC47A2 CDC6 CENPF POLR2K CDKN3 RPL17 RAD51 EID1 EEF1A1 UGT2B4 C1R GINS2 RBP5 E2F1 MCM2 BIRC5 RPL27A TAC1 RMI2 UBE2C SERPINA3 ERCC6L PRDM9 FBP2 ECT2 FANCD2 PC HAMP SPDL1 DNA2 GABRR2 USH1C CBR1 DYRK3 SCEL BST2 SLC17A4 PARPBP GBP7 XK ART5 GTSE1 PNP FANCI ZXDB BUB1 MIS18BP1 KCNQ1 TPX2 IGFBP1 RPL23A CCR3 NDC80 CCDC80 KEL MCM5 CLSTN3 RACGAP1 UCHL1 CDC20 KIFC1 MYOM1 FLRT2 NPM1 FOXM1 RPS23 GNLY NUF2 DEPDC1 RPL9 CPXM2 MS4A3 MARCO YWHAZ AMBN COPS2 RPL15 MASTL LPIN1 MYC CDT1 COX7B TMSB15A MYO7B SFTPD ARHGAP11A LILRA4 TMEM176B PKD2L2 SSC4D AURKB TRAF3IP2 SPC24 RPL26 TPT1 SFRP2 CNN1 ZNF75D KCTD12 PTPRD DDIT4 WSCD2 NNAT MX1 GZMA SP5 BHLHA15 ASIP CENPA NUSAP1 MCM3 HDC CHAC1 CDC42EP5 VAV1 TCP11 TOP2A KYAT1 GCSH RRAGA SLC38A2 TAGLN3 ANLN ISG15 PLA2G2D CKS2 RPL10 TUBA1A SLC17A1 RPL6 NCF4 KIR2DS4 SOHLH2 IL20RA HERC6 ADRB2 CDC25A PTTG1 DLGAP5 HELLS KIF11 REST COX7B2 SCGB1A1 KIF4B TBATA TCF19 STMN1 IDO2 TGM2 IGF2BP3 IFI27 KIF22 SMIM20 ZNF185 HIGD1A CFHR4 NCAPG GADD45G TNC AK4 NFKBIA SDS CCNB1 NOCT AURKA PRC1 CCNF SLC22A16 GNMT CYP11A1 GTSF1 SKA3 SLC25A25 CDCA5 PDK4 ACMSD CCNA2 DIRAS3 GATM CXCL2 AKR1C1 ZCWPW1 ADGRE2 SPC25 GNAZ CKAP2 SERPINB8 GADD45B IFI6 ECEL1 CPT1B LTF GRID1 BTG2 PCLAF NEK2 CRCP ELAPOR1 CLSPN CCSER1 MKI67 CDKN2C FKBP5 VLDLR GPBAR1 ARG1 PAMR1 GNAO1 PTX3 CCNB2 PIMREG CDK1 CKAP2L RAET1E FHIT COX7C CCL17 SHCBP1 ADAMTS5 GPX3 CDCA8 FLVCR2 HLA-DQA2 CFH MICB ERICH2 GLA POLE SACK1D RGS1 TROAP IFI27L2 VCAM1 RAN SELP TEX12 RNASEH2A ANK1 ELOVL7 KIF20A FERRY3 PBK SLITRK4 CHAF1B CCL24 CENPT HBB OR2AE1 CFD AIF1L PSRC1 RASL11B OR1E2 KIR3DL1

Column: 12864_2016_2938_MOESM1_ESM.xlsx-1N_vs_1P_sig-gene_name
Genes (275): LPIN1 ACTB CDC25A MYO7B RPL39 RPL17 DOP1B IL20RA SERPINA3 SCEL OR2AE1 SPDL1 HERC6 ELAPOR1 PC POLR2K BHLHA15 ESCO2 ECEL1 SFRP2 SOHLH2 CCSER1 CRCP CLSTN3 CDT1 NUF2 POLE GNAZ RASL11B AMBN CDC42EP5 SPC24 LILRA4 PTX3 CFD CFH GLA UCHL1 FLVCR2 RRAGA ERCC6L MCM3 PCLAF PSRC1 SDS IDO2 GTSE1 NEK2 E2F1 SHCBP1 VAV1 PRDM9 GPBAR1 RPL10 GINS2 FHIT PNP TEX12 DNA2 AKR1C1 UGT1A3 PIMREG PRC1 CDCA3 TMSB15A TUBA1A KIF20A SCN2A HELLS BUB1B VLDLR MYOM1 RPL23A SMIM20 CDCA5 ERICH2 RGS1 CCNA2 MIOX LARP6 HIGD1A PBK RPL21 FOXM1 PRR11 ELOVL7 MASTL EEF1A1 KIF2C HAMP RBP5 PDZK1IP1 H2AC20 GATM IL1B SACK1D CKAP2 COX7C SP5 C1R TNC CPXM2 DDO RPL6 ISG15 CKAP2L HJURP SLC17A4 SKA3 PDK4 TCP11 GADD45B KIFC1 BUB1 ECT2 ZNF75D MYC MS4A3 GNLY RRM2 KEL MX1 REST RAET1E CCNF GCSH MIS18BP1 SOCS2 KCTD12 KCNQ1 TPX2 LTF CPT1B CDKN2C AIF1L MKI67 KIR3DL1 KIR2DS4 YWHAZ PKD2L2 PTPRD PARPBP SPAG5 INMT SLC47A2 RMI2 ANLN TAGLN3 ARHGAP11A ANK1 CDCA8 GNAO1 CYB5R2 GPX3 CDC20 TCF19 DYRK3 TMEM176B BST2 SELP CENPF RAD51 DDIT4 RDM1 NDC80 TBATA CDKN3 TRAF3IP2 FLRT2 MCM2 ZCWPW1 COX7B CCDC80 ADGRE2 FBP2 SERPINB8 SLC45A3 ADRB2 SLC38A2 CKS2 WSCD2 GRID1 CCR3 CLSPN RACGAP1 FKBP5 CYP11A1 ADAMTS5 BTG2 NPM1 HBB CCNB2 TROAP EID1 CXCL3 VCAM1 MCM5 HDC UGT2B4 DYNLL1 BIRC5 CHI3L2 TMEM60 ASIP RPL26 STMN1 KIF22 AK4 DIRAS3 PTTG1 ZNF185 IGF2BP3 USH1C GSTT1 KIF4B IFI6 RPL9 TAC1 CCNB1 RPS23 CENPT CDK1 COPS2 IFI27 XK OR1E2 ARG1 CDC6 TMEM176A GNMT RAN SCGB1A1 CENPA KYAT1 MARCO CCL17 GZMA RNASEH2A GTSF1 PAMR1 CFHR4 UBE2C GABRR2 AURKB CNN1 DEPDC1 ACMSD NCF4 AURKA DLGAP5 SLITRK4 TGM2 TPT1 KIF11 NNAT CCL23 MICB CHAF1B CHAC1 GADD45G FANCI SLC25A25 SSC4D RPL27A NUSAP1 ZXDB SLC17A1 FANCD2 RPL15 IGFBP1 TOP2A SPC25 NOCT CCL24 SLC22A16

Column: 12864_2016_2938_MOESM1_ESM.xlsx-2N_vs_2P_sig-hum_ID
Genes (275): MBL2 ASB15 FUT1 S100A12 EEF1A1 CLDN15 LTF ABCA4 FHIT TUBA1C FABP4 ZNF185 SPAG1 RTN4R F13A1 PMP22 INMT RNASE13 APOD DDX18 STAG3 PLA1A GARS1 AKR1C1 ISM1 ADM2 SLC7A5 UGT2B4 STEAP1B FCAMR DPP9 CCDC134 GAST LARP1B FABP5 ERICH2 PPA1 MROH2B S100A13 MYOM1 PGA4 TIMM17A FBP2 AACS ACTL6B EIF2S1 NRCAM CHAC1 SUCLA2 FUT3 PGLYRP1 AKAP19 TUBA1A TMEM41B SEC23B HLA-DQA2 LAMB3 FKBP14 PNMA8A VNN2 EARS2 FLVCR2 COL28A1 RELL1 TCP11 CFAP100 EBF1 SERP1 HBA1 HIGD1A SLC2A8 DNER MTHFD1L PYCR1 SULT1C3 CYP7A1 TUBB MFF GIPC2 DESI1 NPM1 RXRG RASL11B DHDDS ITGA2 CDC42EP5 FST TTPAL HSF2BP CCL20 RNASE2 H1-5 FZD9 MAEL PFN2 RNF122 ADCY10 RERGL POP1 CCL21 CA4 ASIP CARS1 MOGAT3 CHI3L2 HSPA6 SLC17A9 MZB1 FSTL1 CEMIP ATP6V1C2 KL S100A9 PGP USH1C HSP90B1 SDR9C7 CTSG C19orf38 SRXN1 SAA1 SLC3A2 RPL15 OLR1 ZDHHC19 CD83 HDC SEC24D TARS1 PRAP1 SH3BP2 RRAGA GTPBP2 BCL2L15 TNFRSF6B CES4A CIMIP4 RRP9 CLDN4 MST1R ASNS INHBE IFRD1 SLC6A20 MS4A3 TNC IRAK1 CAMP S100A8 EXOC3L4 SLITRK4 RFPL4B AMIGO3 SLC35F2 RP2 OR2AE1 CFTR IFNB1 HOPX YBX3 SLC22A16 STK39 EDEM1 ELANE CD28 TEAD4 FNDC3B SLC28A3 CXCL10 PRSS8 PDYN PIGR CHI3L1 FLVCR1 RPL22L1 REG3G DIO3 GMPPB NPR3 TNFRSF10B ORM2 TREM1 NNAT DEPP1 ADAMTS4 COX7C TNFRSF12A HMG20B CYCS CAPN11 BHLHA15 AEN GP2 ARHGEF38 C1R RBM28 THRSP VLDLR ANKRD1 RTL8A TRMT61A S100A4 CUX2 SPC24 GNE MUC13 FOLR1 GNAZ IL20RA DUSP4 RCAN1 CDH13 ODC1 ABCC4 REST BZW2 MTHFD2 TFG MYOZ1 KYAT1 CPT1B CYB5R2 MANF WFS1 C1orf122 HRG DNAJB11 PSPH ELOVL7 POU2AF1 RCN2 GFPT1 TES SYT11 SLC7A11 TBATA PGM3 PDZK1IP1 RGS12 GBP7 SLC13A2 DAB1 SLC16A1 HYOU1 RAET1E IFI27L2 FCRL1 GLI1 PDE12 TUBA4A GCSH BHMT AZU1 GALNT6 DDIT4 TUBA1B SLC30A7 SYVN1 STEAP4 MKX DDO CREM MARS1 SFRP2 VCAM1 CRELD2 FCN2 TENM4 SLC45A3 SCD CHRM1 TMEM45A NDNF FERRY3 MYO7B

Column: 12864_2016_2938_MOESM1_ESM.xlsx-2N_vs_2P_sig-gene_name
Genes (268): HSF2BP TTPAL ABCA4 CRELD2 CREM ADAMTS4 TBATA FZD9 TEAD4 HIGD1A CCDC134 AKR1C1 GCSH OR2AE1 MBL2 GP2 CAPN11 CARS1 SFRP2 SLC16A1 PGP SLC17A9 SYVN1 MANF CHAC1 DAB1 FLVCR2 ZDHHC19 FLVCR1 UGT2B4 PSPH GALNT6 TRMT61A DDX18 CFAP100 DUSP4 INMT EXOC3L4 RNASE13 STEAP1B FOLR1 ANKRD1 AMIGO3 ZNF185 PGM3 TUBA1C ARHGEF38 S100A9 GAST CYP7A1 MZB1 RPL22L1 MUC13 MOGAT3 LAT TMEM41B CD83 ADM2 MYOM1 TREM1 SCD HSPA6 AZU1 MTHFD1L CHI3L1 RASL11B SPC24 SLC35F2 HDC MROH2B RNASE2 SLITRK4 SOD2 RRAGA CLDN4 CYB5R2 CDH13 DIO3 TUBA1A SEC23B GFPT1 CCL21 HMG20B DNAJB11 FCAMR USH1C CPT1B INHBE RBM28 VCAM1 SDR9C7 SLC22A16 GLI1 CEMIP CES4A BHLHA15 S100A12 IL20RA TNFRSF12A THRSP PYCR1 REST CUX2 BHMT TIMM17A GNAZ RFPL4B MUSTN1 C19orf38 HYOU1 MYO7B FUT3 ITGA2 RRP9 KL FCRL1 CCL3 COX7C DNER REG3G ABCC4 PNMA8A ASNS BZW2 RTL8C RELL1 FNDC3B FUT1 ASB15 DHDDS AACS STEAP4 TNFRSF10D NRCAM HSPA5 SLC45A3 STAG3 S100A13 SRXN1 BCL2L15 FKBP14 SLC6A20 RTN4R PGLYRP1 CFTR EARS2 VLDLR IFRD1 S100A8 FBP2 ELANE ATP5MK LAMB3 FHIT PDZK1IP1 CD28 GNE MFF PRAP1 SERP1 HSP90B1 NNAT ODC1 PDYN MAEL YBX3 RXRG TUBA4A NPR3 COL28A1 FABP5 CHRM1 STK39 TCP11 PPA1 ADCY10 NPM1 MST1R ELOVL7 RERGL DESI1 RP2 ACTL6B SPAG1 DYNLL1 TARS1 EBF1 KYAT1 TNFRSF6B SUCLA2 MYOZ1 PFN2 EEF1A1 SLC7A11 TNC EDEM1 FSTL1 C1orf122 TFG H1-3 CHI3L2 DDIT4 RCAN1 MS4A3 PRSS8 ASIP CCL20 SULT1C3 PDE12 RGS12 RFLNA SH3BP2 RNF122 PIGR C1R SLC28A3 IRAK1 RCN2 FABP4 VNN2 LARP1B MTHFD2 SLC3A2 MKX SLC30A7 OOSP1 CDC42EP5 WFS1 GMPPB FST CCL4 DPP9 PMP22 TES TUBB RPL15 GSTT1 TUBA1B GTPBP2 F13A1 ATP6V1C2 SLC13A2 HRG IFNB1 GIPC2 S100A4 POP1 ERICH2 CYCS EIF2S1 SCN2A CLDN15 CA4 PLA1A POU2AF1 OLR1 TENM4 RAET1E APOD CTSG AEN SYT11 CXCL10 LTF DDO SLC2A8 SEC24D TMEM45A

Column: 12864_2016_2938_MOESM1_ESM.xlsx-2N_vs_2P_sig-Description
Genes (55): CPT1B ZNF185 SFRP2 TBATA FLVCR2 PDZK1IP1 ERICH2 UGT2B4 FBP2 HLA-DQA2 RAET1E REST C1R RASL11B GNAZ TUBA1A SLC45A3 USH1C IFI27L2 DDIT4 CDC42EP5 TCP11 IL20RA MS4A3 VLDLR MYO7B ELOVL7 LTF AKAP19 NPM1 SLC22A16 CHI3L2 HDC ASIP EEF1A1 FERRY3 SPC24 MYOM1 KYAT1 GBP7 FHIT CHAC1 OR2AE1 RRAGA BHLHA15 NNAT COX7C HBA1 YWHAZ RPL15 CYB5R2 INMT TNC SLITRK4 HIGD1A

Column: 12864_2016_2938_MOESM1_ESM.xlsx-3N_vs_3P_sig-hum_ID
Genes (199): SAA2 LTF CD79B IGF1 CBLIF COX7B EEF1A1 PTGDS APOA1 ELOVL7 CHCHD6 ANGPTL4 SLC43A3 MAEL C1R IFI6 LILRA4 OASL RNF125 C9orf152 FZD1 C7orf57 TPT1 LOXL1 BHMT STPG1 ISG15 TNFRSF10B RGS5 RPL9 CLDN4 EGR1 HIPK2 RAPH1 SFRP2 MT1H CLSTN3 FASN RPL17 SYCE1 AKR1C1 NOCT ADM SULT2B1 SAA1 CERS6 ELAPOR1 C1QTNF7 RASL10A HPR PLA2G2D DYRK3 COL6A5 CBR1 GADD45B C19orf12 CHI3L1 HBA1 GBP7 LRRC8E HLA-DQB2 GLDN KYAT1 CXCL11 ERICH2 DERL3 CYP11A1 ECEL1 HERC6 SERTM1 ABHD1 DDO CHRNE KEL ANGPT2 SULT1E1 MT2A BST2 RASL11B ZG16B HOOK3 CDC42EP5 COL1A1 GBP3 PTN HMGCS1 XK CAPN11 ULBP3 NLRP12 HLA-DMA SQLE GZMH MAD2L1 EXPH5 FABP4 ORAI2 FABP3 SLC22A16 CHI3L2 RAET1E PNPLA3 ATP10B TMEM45A GBP2 ITIH4 CSAD APOA4 HIGD1A BMP6 MARCO COX7C ANKRD37 GBP5 POSTN STON2 PPP1R1B SLAMF8 GNAZ CADM4 MYADM ONECUT2 KMO PSPH TMSB15A RGS1 IFI27L2 SLC15A1 CCDC38 GPX3 SCIN BPI PSMB9 C1QTNF6 FCRL5 SLC7A8 UGT2B4 CCL19 GSTO1 COPS2 SLITRK4 MYOM1 BATF2 RPL10 PLAT FOSB SECTM1 CLEC4E CH25H UCHL1 PRAP1 TMEM178B MT1X MICB FLVCR2 MAGEB4 HLA-DQA2 GCLC CPXM2 RRAGA AKAP19 MBNL3 SPMIP4 GNMT CYB5R2 DHCR7 CPEB1 HLA-DRA DLK1 SERPINB8 ATP6V0D2 NMNAT2 GPX2 ACSS2 IDO2 LYPD3 ICAM3 RPL23A UNC5CL FBXO16 CXCL9 SFTPD GBP6 MT1HL1 C1orf54 MBOAT2 IFI27 CNTN4 RPL15 ABCC4 HMGCR ASIP OR2AE1 CYP1B1 FAT1 PKD2L1 CXCL10 IRGM KIR3DL2

Column: 12864_2016_2938_MOESM1_ESM.xlsx-3N_vs_3P_sig-gene_name
Genes (191): CHI3L2 CNTN4 RGS1 C1orf54 CPEB1 EEF1A1 CLEC4E ATP10B CSAD C1QTNF7 GNMT GBP6 RPL9 TUBA1C CADM4 MAD2L1 HIGD1A RGS5 ANGPTL4 CYB5R2 EXPH5 CAPN11 FBXO16 SYCE1 KIR3DL2 FOSB CXCL11 CDC42EP5 RAET1E ULBP3 PSPH NMNAT2 ZG16B ASIP SAA1 PKD2L1 PTN KEL APOA4 HLA-DQB2 TNFRSF10D SCIN COX7B BMP6 NOCT C19orf12 SULT1E1 C1QTNF6 MIOX CD79B GPX3 COPS2 MICB CYP11A1 OR2AE1 FCRL5 RPL15 PPP1R1B BST2 HIPK2 GBP3 KMO COX7C SULT2B1 ELOVL7 TMSB15A BHMT GBP5 BATF2 LYPD3 SCN2A FASN FAT1 RPL17 IGF1 STON2 ERICH2 FABP4 GPX2 FLVCR2 GBP2 MBOAT2 COL1A1 UNC5CL MAEL OOSP1 UGT2B4 DHCR7 ANKRD37 SECTM1 HP SPMIP4 RNF125 CXCL10 HOOK3 GCLC MT1A CHCHD6 CCL19 SLC22A16 MYADM FZD1 TMEM178B ORAI2 RRAGA ITIH4 CLSTN3 ICAM3 GSTO1 PALM2AKAP2 POSTN GZMH STPG1 RASL11B DERL3 UCHL1 AKR1C1 TNXB SLAMF8 SLC43A3 RAPH1 HERC6 HMGCR ONECUT2 ISG15 GBP7 BPI TMEM45A EGR1 COL6A5 ELAPOR1 DDO SERPINB8 IFI6 CXCL9 XK SERTM1 CHRNE SLITRK4 RPL39 LTF ANGPT2 MT1E CYP1B1 NLRP12 RASL10A PNPLA3 CLDN4 SFRP2 PTGDS ACACA PSMB9 GLDN IFI27 LRRC8E MAGEB4 C1R HMGCS1 IDO2 PLAT MBNL3 SAA2 CPXM2 CCDC38 TPT1 RPL10 FABP3 ABCC4 ACSS2 PRAP1 LOXL1 RPL23A MARCO GNAZ ECEL1 SLC7A8 CERS6 DYRK3 APOA1 KYAT1 OASL CH25H PLAC8 ABHD1 RAB7B MYOM1 ATP6V0D2 GADD45B CHI3L1 SQLE LILRA4

Column: 12864_2016_2938_MOESM1_ESM.xlsx-in_all_TP-hum_ID
Genes (29): CYB5R2 OR2AE1 ELOVL7 EEF1A1 RPL15 CDC42EP5 AKAP19 COX7C CHI3L2 SLC22A16 FLVCR2 DDO HBA1 ERICH2 SLITRK4 C1R RRAGA RAET1E HIGD1A HLA-DQA2 GBP7 GNAZ MYOM1 SFRP2 RASL11B LTF KYAT1 IFI27L2 ASIP

Column: 12864_2016_2938_MOESM1_ESM.xlsx-in_all_TP-gene_name
Genes (28): SLC22A16 SLITRK4 HIGD1A SFRP2 C1R RRAGA EEF1A1 GNAZ LTF KYAT1 FLVCR2 RAET1E DYNLL1 RPL15 SCN2A DDO CYB5R2 RPL12 ERICH2 OR2AE1 RASL11B CHI3L2 ELOVL7 COX7C CDC42EP5 YWHAZ ASIP MYOM1
